Gene lists read by software from the paper's tables and supplementary files (Rummagene). Names were converted to human gene symbols, whatever the organism studied; row order is not kept.

Genes (7): ATP5PF, F2, F3, F5, F7, F8, F9
Column: pharmaceutics-15-01246.nxml--Items
Caption: 2 °C/75 ± 5% relative humidity; these findings are shown in Table 14 and **Table 15**  Impurity test results of the reference drug and sitagliptin phosphate monohydrate-dapagliflozin propanediol hydrate FDC tablets for 3 months (n = 3)Initial1 MonthSitagliptin Reference drugDapagliflozin Reference drugF1F2F3F4F5F6F7F8F9

Paper: PMC10141516
